Source: Rummagene, which extracts columns of genes from supplementary tables. Genes are given as human symbols even where the study used another organism, and not in the table's order.

Genes (5): HK2, PHF19, FBXO5, UBE2T, MNAT1
Column: BLOOD_BLD-2022-018885-mmc1.pdf-6-Unnamed_2
Caption: Supplemental Materials and Methods and Figures

Paper: PMC10315622
